Paper: PMC8517930
Source: Rummagene, which extracts columns of genes from supplementary tables. Genes are given as human symbols even where the study used another organism, and not in the table's order.

Column: main.nxml--Gene
Caption: for amplifying the genes, including FSHR, STAR, CYP11A1, ESR1, and ESR2, are listed in **Table 1**  Primer pairs designed for the quantitative real-time PCR analysisLATS2STK3STK4SAV1YAP1TEAD1TEAD3FSHRSTARCYP11A1ESR1ESR218SrRNA
Genes (12): STAR, STK4, SAV1, TEAD3, FSHR, TEAD1, ESR1, STK3, ESR2, YAP1, LATS2, CYP11A1
